Paper: PMC9788454
Source: Rummagene, which extracts columns of genes from supplementary tables. Genes are given as human symbols even where the study used another organism, and not in the table's order.

Column: plants-11-03451.nxml--Variable
Caption: Results of the forward selection procedure of environmental variables for the canonical correspondence analysis, CCA. For abbreviations of environmental variables see Table 1NtotNATCODECpHPtotURBDO
Genes (6): ART4, BRD2, CCDC80, OCA2, QPCT, SNRPB
